Gene lists read by software from the paper's tables and supplementary files (Rummagene). Names were converted to human gene symbols, whatever the organism studied; row order is not kept.

Genes (9): GAPDH, GCLC, GCLM, GSS, IL17A, IL6, MMP13, MMP3, MMP9
Column: ijms-25-02511.nxml-Table_1-Primer_Name

Paper: PMC10931631
